Gene lists read by software from the paper's tables and supplementary files (Rummagene). Names were converted to human gene symbols, whatever the organism studied; row order is not kept.

Genes (14): DHX9 MRE11 PYHIN1 DDX41 AIM2 IFI16 DDX60 MNDA TREX1 LRRFIP1 DHX36 ZBP1 ABCF1 TLR9
Column: 978-981-15-1045-8_Chapter_16.nxml--PRR
Caption: enables IRAK1 to phosphorylate IRF7 which leads to induction of type I IFNs (Table **16.1**)  Containing location of different TLRs, their ligand (Janeway)TLR1TLR2TLR3TLR4TLR5TLR7TLR8TLR9TLR10

Genes (9): TLR1 TLR7 TLR3 TLR2 TLR10 TLR4 TLR8 TLR9 TLR5
Column: 978-981-15-1045-8_Chapter_16.nxml--Toll-like_receptor
Caption: enables IRAK1 to phosphorylate IRF7 which leads to induction of type I IFNs (Table **16.1**)  Containing location of different TLRs, their ligand (Janeway)TLR1TLR2TLR3TLR4TLR5TLR7TLR8TLR9TLR10

Paper: PMC7121249
